Paper: PMC8371007
Gene lists read by software from the paper's tables and supplementary files (Rummagene). Names were converted to human gene symbols, whatever the organism studied; row order is not kept.

Column: 41419_2021_4080_MOESM10_ESM.xls-Sheet1-Table_S3_Predicted_RNA_binding_protein_of_KCNQ1OT1_by_ENCORI
Caption: (http://starbase.sysu.edu.cn/index.php), FUS was predicted as a shared RBP for KCNQ1OT1 and MAP3K1 mRNA (Table **S3**)  Table S3
Genes (13): DGCR8, DDX54, HNRNPC, FUS, RBFOX2, HNRNPA2B1, CSTF2T, TAF15, TARDBP, HNRNPK, HNRNPM, U2AF2, SRSF1

Column: 41419_2021_4080_MOESM11_ESM.xls-Table_S4_ENCORI_hg19_CLIP-seq-Table_S4_Predicted_RNA_binding_protein_of_MAP3K1_mRNA_by_ENCORI
Caption: was predicted as a shared RBP for KCNQ1OT1 and MAP3K1 mRNA (Table S3 and **S4**)  Table S4
Genes (21): HNRNPA2B1, SRSF1, DGCR8, HNRNPM, DDX54, IGF2BP3, CSTF2T, RBFOX2, ELAVL1, TARDBP, TAF15, HNRNPA1, HNRNPC, FMR1, MOV10, IGF2BP2, FUS, IGF2BP1, U2AF2, LIN28B, HNRNPK
